Source: Rummagene, which extracts columns of genes from supplementary tables. Genes are given as human symbols even where the study used another organism, and not in the table's order.

Genes (13): HDAC2, HDAC3, HDAC4, HDAC5, HDAC6, KRT31, KRT34, KRT35, KRT36, KRT37, KRT38, PSMA2, PSMB1
Column: bmjopen-2023-075108.nxml--ID
Caption: **Table 1**  Participant characteristicsHA1HA2HA3HA4HA5HA6HA7HA8HA9HA10HC1HC2HC3HC4HC5HD1HD2HD3HD4HD5HD6HD7

Paper: PMC10748997
